Paper: PMC11126956
Gene lists read by software from the paper's tables and supplementary files (Rummagene). Names were converted to human gene symbols, whatever the organism studied; row order is not kept.

Column: pnas.2400740121.sapp.pdf-4-MFRN1
Genes (13): BOLA2, CIAO1, CIAO2A, CIAO2B, CIAO3, CIAPIN1, GLRX3, LTO1, MMS19, NDOR1, NUBP1, SLC25A28, YAE1

Column: pnas.2400740121.sapp.pdf-11-Target
Genes (6): ABCB7, CIAO3, CIAPIN1, GLRX3, NDOR1, NUBP1
